Paper: PMC9732137 (part 9 of 14)
Source: Rummagene, which extracts columns of genes from supplementary tables. Genes are given as human symbols even where the study used another organism, and not in the table's order.

Column: mmc4.xlsx-SKCM-target_genesymbol
Caption: Supplementary data 4
Genes (1085): LYPD3, CAMKK1, ANO1, ADRB2, PLOD1, CXCL6, CD3G, LPA, GFAP, IL33R, CCR8, NCAPH, ITPK1, RNF144A, DDC, VIPR2, SPTBN2, BUB1B, CD247, LTB, OMP, APOA4, BSG, CDC6, BMPR1B, SASH3, NKX2-5, LY96, POU5F1, TPSB2, C3AR1, CDK5, IL1RN, PSEN2, MSS51, CLK1, LGR5, CHRD, EHF, DCX, HOMER2, MYO10, DSG3, ITIH4, ACAP3, DLGAP2, SIT1, KLRF2, ERCC6L, MBL2, ID4, F2RL1, HSH2D, IL1R2, CENPF, HOXB9, SCG3, IFI27, UHRF1, MPZ, SNCG, S100A1, BTG2, SYT5, IL2RG, GNG4, COL11A2, SKAP1, PTPRCAP, TSKS, NRG1, PLAT, EPO, CCNB1, USP2, AFF3, TYMS, CTSS, ADH1A, FPR2, CLDN1, CRP, IFI35, NOTCH3, TH, CENPA, KCNN1, TGM1, CD79A, JAG1, TRPM4, NPY5R, UGT2B7, ISG15, DCBLD2, DEFA1B, HJURP, SERPINA4, BPIFB1, SH3BP2, PPP1R1A, KCNG1, LAMA5, CTRB1, ONECUT1, CDKN3, LILRA4, FAM13A, JUP, GABRG2, WARS1, GRHL3, EFNB1, CTNNBIP1, SH3GL3, NCAPG, MLANA, PLA2G2A, CHST11, CHRNA5, SFTPD, RGS6, ACTG2, NTF3, C1QB, P2RX6, DUOX2, TNS3, TUBB3, SDC4, DES, CR1, MAP6, ACTC1, PAX3, ST8SIA6, MAG, EGFR, FCGR3A, PER2, CD5, TNFRSF9, GATA1, MST1R, GZMA, CTSB, RGCC, DEGS1, CNTN2, KSR1, TPP1, FKBP10, MASP1, CAMK1D, CD86, LRIG1, KIFC1, GJB1, SNX8, SLC6A12, IL1B, CPEB1, MC4R, ADCYAP1R1, RRAD, SPC24, CD180, HR, MAD2L1BP, SRY, WNT2B, MS4A1, THEMIS, FOXD3, TRPC6, CYP3A4, IFIT2, SYT3, AQP2, TYRP1, NEUROD2, CASQ2, SKA1, LCP2, MAD1L1, MARCKSL1, DAPP1, S100B, CBLC, DST, KIF4A, BFSP2, XDH, CR2, CD53, NUP210, HLA-DPA1, NRXN2, RORA, VTCN1, HSD17B2, SLC5A1, CDK2, CTRC, CDCA2, RPH3A, ODF1, HOXB1, GNRH1, DCN, FHAD1, NUAK1, MYO5A, EVPL, UPP1, SCGB2A2, PMEL, NDC80, ARHGEF2, DISC1, PIK3C2B, CTLA4, BMAL1, RHOD, STRA6, CCR3, DLX5, E2F3, FN1, PDZK1IP1, CLEC4C, MRGPRX2, VWA5A, LINGO1, EFS, ANXA5, WAS, SND1, MCF2, PGR, ERRFI1, PIK3CG, PSMB10, CD300LF, IRF4, RHO, PTGFR, BUB1, VEPH1, ISG20, PRSS2, NME1, WNT4, SUMO4, S100P, CIDEC, ADAM12, PRKCQ, GOLM1, ZNF750, SOX10, TLR8, GADD45G, ST14, CEACAM1, IL18R1, CDK1, TCL1A, TREM2, KIR2DL3, CDK5R1, PLXDC2, ASAP3, LIN28B, A1BG, CD63, IRF6, RAD51AP1, CBX3, RNF112, TNFSF9, KLK1, SDCBP, MUC6, PKP3, TAT, IRX3, CCDC17, SNCA, OCA2, RAD51AP2, FZD10, ETV5, GNG7, GATA4, H2AZ1, SIGLEC9, KRT14, RGS20, ITGB6, OLR1, DAPK2, LAMA1, MYT1, STAT1, BFSP1, ABLIM2, TNNC1, GNA15, PPP1R13L, NTRK2, IL1R1, SLPI, CXCR3, SERPINB5, PTK6, IRX1, MAFB, EDN1, FCER1A, ABCC2, MYOD1, KLF2, CRY2, SCNN1B, MITF, KIF15, IL27RA, CLEC2A, TERT, KCND3, MYH10, SLC9A3, CORO1A, STAP1, SH3GL2, EPPK1, MAP4K1, CSPG4, PTPRH, C1QA, CASP5, CASP14, FOXA1, HES5, GPHA2, IL1RAPL1, STMN1, NCF1, SEMA3A, PRSS21, CCL18, CLDN7, PKP2, SLAMF1, NLRP7, MAF, EYA2, NR0B1, CMA1, SPRR1A, TRIM71, LY6E, EFNA1, ACP5, CARD11, CDKN2A, CHMP4C, SKA3, TMPRSS6, AURKA, CD7, COL2A1, FSD1, SLC24A3, CCR1, ACR, BMP4, CTNNA2, LGR6, IL12RB1, BMP2, ITGAD, SOX2, TPSAB1, SIGLEC10, RNASE4, NOS1, GPM6B, KCNB1, GINS1, CD2, AJUBA, CHST9, EFNA2, HOOK1, GP6, STMN2, RARB, ACP3, KRT10, CD80, ARPC1B, UBE2C, CALCR, CYP3A5, SPRY4, UPK1B, KIF17, CAMK4, GRM5, FASLG, CCL8, OPRD1, TOP2A, CD3E, HES1, CD3D, DSG1, LOXL2, LAD1, CLCA1, UPK3B, ACOT7, PBK, ATF3, SH2D1B, TRIM63, NPHS1, ZWINT, IL20RB, CHRNB2, KCNA3, TXNIP, PER1, BCL6, SLC6A4, SNCAIP, NOX1, IFI6, AR, MCAM, PARP1, EPHA1, MBP, LTB4R, SERPINB13, KIF18A, COL7A1, DHFR, ETS2, KRT5, MAPK13, ACKR4, CDCA8, IL12B, GRIK1, VSTM2L, DCT, ANKRD1, CCL7, MKI67, IGFBP2, CLDN5, STEAP4, TKT, GPSM3, TUBB, CXCR4, NOX4, CCKBR, FOSB, AURKB, CCL5, NFKBIA, CCNL1, BLM, FBXW7, GNGT1, ABCB11, EPHB6, PPP1R1B, PTTG1, AOC1, HEY1, TP73, EXO1, COL17A1, NECAB2, GUCY2C, SERPINA3, CLCA2, ZPBP, SST, SYN3, PDP1, CDC45, RAD51, FBLN5, CRYBB1, CD74, PRSS3, CDH23, TAL1, NRCAM, CALML5, IL20RA, SNX20, KRT2, SPDEF, BMP8B, SH2D1A, TUBB4A, ICAM3, TGM2, SERPINB2, RASL12, CYBB, LTA, EPHA5, JPH2, KHDRBS3, TRPM1, TRPA1, MME, OCLN, VAV3, SLC22A11, MOK, ABCC8, LYZ, LILRB2, TRAT1, GAD2, GP2, ADCY1, SIX1, GRIN1, ABCA4, CIDEA, GREB1, SFN, PTPN7, CGB5, KLRD1, CXADR, SPTA1, LFNG, AGT, ALX1, ACTN3, IVL, CKS2, HOXB7, FSTL5, CDH7, PGC, ADM, CST7, MYOC, PTTG2, EPCAM, GBP1, CXCL11, DEPDC1, CXCL10, OLFM3, PFKFB1, TBX21, BEX1, ACKR1, SSTR1, GRHL2, DLGAP5, KLK5, ULK1, ACVR2A, H2AC13, FCN1, ORC6, MFAP4, MX1, EDNRB, EBF1, ETV4, MLPH, DERL3, CXCL8, WIPF1, PNLIPRP2, KIF2C, PLOD3, KCNMB1, JUNB, TOB1, DSP, FEN1, F9, CD22, IL21R, RUNX1T1, KHDRBS2, GRIK2, BCL11A, HTR4, AHNAK, CGA, LMNB1, SDC1, MMP12, VIPR1, FOS, ASCL1, NOD2, IDO1, COL4A6, MUC20, TET2, SHANK2, ATRNL1, ADAM19, SCNN1A, RHAG, EPS8L1, HMMR, MYH7, PKP1, MMP13, SH2D3A, FGFR2, SDC3, PAX5, MAD2L1, FGF23, SCGB1D2, GATA2, NEB, THBD, INHBB, ASF1B, SRGAP3, CST5, CA4, COL4A5, TG, C1QC, CEP55, FLG, TUBA1B, CMKLR2, SH2B3, VAV1, CD244, APOBEC3G, TRDN, BIRC5, CCN5, CDA, HLA-DRB5, SELPLG, RHOB, C4B, ANK3, CDC25C, OLIG2, FOXM1, PKMYT1, LOXL3, BLK, FUT2, EPHB3, TNFSF11, EXPH5, UPK1A, TPX2, STAR, DACH1, IL13, CXCL5, ALX4, C5AR2, KIF23, ARHGAP29, CYBA, ITGA10, LAMA3, GPR143, TNFRSF13B, ITGB4, SERPINA10, RASD1, CEBPA, SPC25, MAGI1, RAD54L, CCR5, ID1, NTF4, EPHB1, A2M, NES, AIF1, SYN2, CTH, HCN1, RAB25, GTSE1, LCAT, SLC1A2, CDC25A, ITGB3, TRPV3, MAP9, ALK, PSMB9, SCIN, CCL11, WT1, DOK5, PF4, ELF3, MYBPC3, FHL5, MMP3, NDEL1, KCNA2, CACNA1H, TIMP1, LIPF, CDH2, SCN4A, NEFH, PTPRJ, TYR, PKNOX2, MAGED1, CTSC, RXRG, CENPE, SSTR5, ITGAX, PKN1, PLK1, ASS1, POU2AF1, TPRG1, SHC4, TK1, SYT9, BST2, UBD, RPE65, MEIS1, HES6, CA3, KEL, CSTA, F3, TUBA4A, PLEKHB1, OPRL1, CABLES1, ITGB2, ALOX12, HTR1E, TNFRSF4, COTL1, NQO1, ACVR1B, GRB7, SH3D19, APOB, AMY2A, PAWR, GKN2, TBXA2R, HCN2, TP63, PTK2B, CD38, NUF2, PCDHA1, GFI1, JCHAIN, CSF2, LGALS3BP, AXIN2, LNX1, GATA3, SELL, SPP1, TUBA3C, FOXG1, LEF1, CDCA5, CTSL, ASPM, PTGS1, WWC1, LPXN, MIA, JAG2, TYROBP, PITPNM3, ABRA, GUCA2A, LHCGR, FBLN1, SLC6A2, CITED1, LGALS1, ZBTB16, BPI, NCR1, KLF9, RAC2, OAS2, LCK, PCK1, CTSE, GRIK5, CNN1, NGEF, NFIB, TAGLN, PIM1, LEP, EFNA3, GINS2, TNNT3, BEST1, FGFR3, KRT19, MELK, CITED2, STAP2, EREG, PEX5L, F10, SERPIND1, ADAMTS5, DLGAP1, USP17L2, ACE2, CD19, NPHS2, PNLIP, CEBPD, DSC1, IL12RB2, GHR, MSR1, DSC3, MARVELD2, PTPRF, KCNG4, IL23R, APOE, APOBEC3F, CDK5R2, SERPINA1, CDC20, TREM1, ELN, NKX2-2, CYP17A1, IL2RA, NOVA1, TNC, KCNJ11, ST3GAL4, NFKBIZ, CCL4, PLAUR, IL24, CLIC3, MYBL2, KRT15, RAB27A, CD27, MMP7, AGR2, MDK, EDN3, PTX3, SPN, FGF1, PRAME, HBZ, H1-4, BCL2L14, CENPT, FBLN2, PRF1, RXRA, ICAM1, LOXL4, SERPINI1, TLX1, NTRK3, DPP10, CFTR, CLDN4, AGTR1, CLSPN, SH2D2A, THRB, PGLYRP3, ITGA4, ADCYAP1, PDZK1, WNK4, LTK, NPPA, GJA3, CD6, TNS4, WIPF3, CRISP3, PAEP, CLDN19, SLA2, SLC12A5, BTN1A1, HLA-DRA, MET, EDN2, CLPS, SLC4A4, IL36R, PCDHGB1, PHLDA1, FCN2, LZTS1, BATF2, CD8B, NLRP1, DGKI, TRPV6, FOSL2, ERBB2, TNFSF13B, TBX2, SCN1A, SLC2A1, TLR7, TFF1, GRIA3, AKAP6, KCNAB2, GNG2, BTC, SLC26A9, EEF2K, TGM3, KLF8, TNNI2, ACTA1, MUC16, KIF20A, SPINK5, TNFRSF17, DTL, GRB14, NPNT, ITGAL, GBA1, ADIPOQ, HLA-DPB1, GAPDH, CLDN3, ARR3, FCRL4, ZP2, BIRC7, SPRR1B, DLK2, TTR, PLAAT4, LILRB1, ZIC2, PPL, EIF4EBP1, DACH2, SPAG4, KLF5, NPAS4, NTS, NR1D1, GLS2, GJC1, TLR10, CAV3, AREG, TMPRSS2, IL13RA2, IFNG, CD48, RASGRF1, DEFA3, MAGEL2, FBXO43, VNN2, CD28, ARNT2, KLRC1, MYL1, TAC1, CCL3, KRT7, MYL2, GJA1, MMP1, HMCN1, ETV1, NPR3, MS4A2, CTSG, ACKR2, RBP4, WNT7A, TIMD4, TACC3, NHERF4, OMD, ISYNA1, GLI2, OVGP1, TACR1, KRT1, CD8A, CXCR2, MMP9, FKBP5, ESM1, CHGB, PRG2, FANCB, FCER1G, KIR2DL4, RAB6B, STATH, CCNA1, SAA1, PTPRC, PGLYRP4, MSC, SH3YL1, FCGR1A, KPNA2, LRP2, CTSV, EGLN3, MCM10, GADD45B, TJP2, FCER2, GZMB, HAVCR2, IFIT3, FCGR2A, FGF10, IL22RA1, NME2, HSPA8, SLC4A1, LBX1, ELANE, CXCL9, JUN, GNB3, SCEL, BDKRB1, CD4, RRM2, ADH1B, DGKA, NRP2, FGFBP1, E2F1, CALR, AIM2, ZNF281, PLXNA4, DLL1

Column: mmc4.xlsx-STAD-source_genesymbol
Caption: Supplementary data 4
Genes (317): MELK, DKK1, CDC20, TFAP2A, CLSPN, CLDN7, F2R, CDX1, SFRP1, LMX1B, F7, APOE, LEP, EPCAM, APELA, CAMK2B, MMP3, ADAM12, RAD51AP1, CEACAM6, RSPO2, ERBB2, CCL20, CLDN1, CKS2, GRIA2, TRIP13, MCM2, GADD45G, BIRC5, LRP2, FGF17, CENPA, APOC1, CCKAR, TNNI3K, FGF22, SCUBE1, IFNG, HGFAC, NR4A1, HJURP, CDKN2A, PGLYRP3, MMP12, MET, INHBA, PAX4, PKMYT1, CDC25A, SLC26A9, MYL2, CHRM2, CRX, TIMP1, PGLYRP4, SCUBE2, LMNB1, LTF, FHL1, COL1A1, CHRNA1, CFTR, LIPF, ORC1, ZBTB16, MUC13, FGF23, ADAMTS12, BUB1, PRIMA1, CXCL10, FGF19, FOXP3, LCN2, GINS4, EGF, HLA-DQA1, PTPRO, SKA1, CEL, MYOC, ETV4, PBK, SIX1, ACAN, TP73, GH1, DLX3, NUF2, KLK5, HSPB8, MDK, SPAG5, C4BPA, APOA2, COL2A1, CCL1, TP63, PRKCG, BRIP1, TNFSF9, KCNJ16, ITGA7, VIP, ST8SIA3, CLPS, POLQ, BRCA2, P2RX2, F5, CDKN3, FANCB, CDK3, DUOX1, SOX10, GJB2, TSPYL2, NCAM1, COL1A2, PI3, MCM4, FOXM1, EPHA5, CEACAM8, EPHA7, KDM5D, CXCL8, NPPB, ORC6, FCGR3A, NEK2, HLA-DQA2, CHAD, WNT2, CDC6, RSPO4, TSHB, CDC25C, RNF112, ROS1, NCAPH, TFF3, COMP, PLK1, PRC1, CDX2, TNNI3, MUC3A, ADAMTS1, GJB6, KCNB1, GRIA1, GRIK5, HAND2, SNRNP70, TNFRSF9, ABCC8, ASF1B, LEF1, CCNB1, GHRL, ANGPT4, WNT11, MUC7, HOXC8, NXPH1, EYA1, FSCN1, CCNF, BLM, ACHE, NDC80, APLN, KIF20A, GNB3, MIA, SOX9, CCNE1, CCKBR, MMP1, BUB1B, AGT, LUM, ACTN2, KRT1, GADD45B, DKK2, KPNA2, FGFR4, UBD, TTK, BGN, KCNJ15, APOC2, GPRASP1, IL23A, MMP13, WNT7B, IL2RG, OLFM3, KCNG4, VCAN, HAND1, IL23R, SCGB1A1, FCN2, CNTN2, CCNA2, VTN, OXT, CRYAB, APCS, PRSS21, SERPINB5, MUC16, AURKB, FANCA, TPH1, NPPA, RNF43, WNT10A, CCNB2, FLG, AGER, MYBPC3, PAX2, SKA3, MAD2L1, KCNA5, PLK4, GINS1, SPP1, TG, H1-5, CDCA8, MCM10, UBE2C, DTL, POPDC3, CLDN3, CDH16, GUCA2B, RRM2, MYRIP, HMGA2, KIF15, ELANE, H3C12, EREG, NR2E3, PCSK2, GZMB, MATN3, RBP4, IGF2, ECT2, GCM1, CDT1, MSLN, DMBX1, PHOX2A, PER1, BRCA1, GKN2, NPR1, CHEK1, CRP, GAST, UHRF1, KIF23, RSPO1, SAG, NTS, GRIA3, HPN, TRIM63, ACTA1, CDK1, CDC45, TPX2, MKI67, KCNG3, RAD51, GABRR1, ACTC1, PTGER3, PNLIP, MMP7, AURKA, GJB3, GRIK2, CENPE, RXRG, INS, MMP9, PRPH, CKM, TNFSF11, HDC, CCL22, HOXA10, MYB, CKB, KIF4A, CAMK2A, FCGR1A, MYBL2, PTH, CNTNAP2, PLA2G2A, TPO, EFNA3, HLA-DOA, KCNJ11, CCL18, LHX1

Column: mmc4.xlsx-STAD-target_genesymbol
Caption: Supplementary data 4
Genes (349): COMP, TNNI3, SERPINB5, CA9, PLK1, FANCB, EPCAM, COL2A1, KIF20B, LGR5, CENPA, FZD2, KIF23, CKS2, ERCC6L, MSLN, BAMBI, CAMK2A, ACTN2, DTL, VIPR2, KIFC1, SCUBE1, CDC45, OLR1, MAD2L1, BRCA2, APOC2, HOMER2, SRRM4, CENPF, NDC80, MMP9, BUB1B, CDK1, MYOC, HJURP, IGFBP6, MAGEA11, NR2E3, CCNE1, PTTG1, ABCC8, OTX1, AURKA, CCL7, PAX2, STIL, ADCYAP1R1, TTK, HMX3, PKMYT1, KIF18A, EPHA6, ELANE, ITGA7, AMH, LEP, KLK5, OTX2, EXO1, TRIM63, GPRASP1, PLK4, MCM4, MCM2, GCM1, GRIA1, GRIK5, AURKB, CDC6, CLDN1, MCM10, APOA2, PTH1R, ADAM12, CNTN2, TNFRSF9, EFNA3, ECT2, ORC6, PRPH, CLDN3, MKI67, NUF2, NCAPH, MYB, C4BPA, H4C3, BGN, HTR1E, TNFRSF11A, APCS, COL1A2, RNF112, TRIP13, ACAN, MYBL2, ACTA1, GUCY2C, IGFBP1, RAD51, RRM2, GNGT1, FGFR4, CEACAM8, CCL20, GJB6, GJB2, NR4A1, MPZ, CDX1, CCNB2, NCAPG, KIF20A, CEP55, CNTNAP2, MMP7, PSD, GZMB, CEACAM6, ITGA10, TG, PAX5, CKB, HRH2, TNFRSF11B, GRIA2, CCR8, REG4, APBB3, CRX, COL4A6, FOXM1, DEPDC1, KIF15, GTSE1, BRIP1, MIA, CDCA8, ST8SIA3, TP73, MMP1, LMX1B, NPPB, CHRNA1, ERBB2, GINS1, CLDN7, HAND2, COL4A5, GRB7, CLPS, CHRM2, SHCBP1, LIPF, MISP, KREMEN2, F9, MUC7, CDCA2, RDH12, VTN, F2RL2, WDR62, GINS4, FCGR1A, PHOX2A, TSPYL2, NTRK3, KCNB1, COL1A1, APLNR, PPP1R1B, KCNJ15, AIM2, IGF2, CKAP2, ACHE, OLFM3, CFTR, PRC1, STRA6, PNLIP, FSCN1, RAD51AP1, MTUS2, CDH16, CEL, CAMK2N2, NUSAP1, UBE2C, EYA1, CRP, CDKN2A, GNB3, CHAD, BIRC5, FLG, ZBTB16, MUC16, SCUBE2, KCNJ11, MATN3, CLDN2, LRP8, APOC1, P2RX2, KPNA2, TP63, PLA2G2A, INS, LCN2, GRIK2, CDH7, CDC25A, MYL2, PRIMA1, BRCA1, CRYAB, FCGR3A, IL23A, RECQL4, CCNF, SLC26A9, TFF3, GFAP, ITGA11, LRP2, CKM, GJA3, CCNB1, LTF, CCR4, AVPR1B, IL2RA, RAP1GAP, CCKBR, TNFSF9, F2R, FGF17, CXCL5, PBK, BUB1, MUC3A, PRSS21, GRIN2D, GRIA3, LEF1, PPBP, H1-5, FGF19, HPN, KIF4A, EGF, WNT2, ADAMTS12, CDKN3, GABRR1, TOP2A, INSRR, GJB3, NTRK1, HAND1, ORC1, CENPU, NPR1, KIF11, HSPB2, DLX3, CDT1, ROS1, IL23R, RMI2, NCAM1, VCAN, KIF2C, KCNG4, NRXN1, GADD45B, SPAG5, MYBPC3, SKA3, UBD, DLGAP5, FANCA, CDC20, NFATC4, APOE, F7, CXCL6, UHRF1, GINS2, PPP1R14A, CXCL8, SAG, CHEK1, FCN2, SLC2A4, SLC5A5, RNF43, ACTC1, MET, BLM, PGLYRP4, HGFAC, CDC25C, LMNB1, CARD11, CTSV, TPX2, MMP3, PER1, GADD45G, EPHA5, KCNG3, POLQ, PMCH, TICRR, SNRNP70, EPHA7, FHL1, MUC2, CLSPN, LGR6, GABRA1, ASPM, CCNA2, ADRA1A, SKA1, FOXP3, RXRG, H3C12, CDCA5, GHR, F5, CDH17, TIMP1, CENPE, F12, HMMR, CCKAR, GAST, LUM, NPPA, KCNJ16, EPHB2, PGLYRP3, KCNA5

Column: mmc4.xlsx-THCA-source_genesymbol
Caption: Supplementary data 4
Genes (221): GABBR2, KLK2, CCL21, KLK5, MPO, HBA1, CDH2, MMP7, SLIT1, SPRR1A, ACTN2, CTRB1, CRP, ICAM4, RYR1, LRRK2, GPC3, MYOC, DCX, HBB, TIMP1, DSG1, SLPI, PGLYRP1, MUSK, CTSS, F11, ECM1, ACP5, NEGR1, NFASC, ANXA1, SORBS1, PKDCC, SLC4A1, PCSK1N, SERPINB2, PLAU, PTH, DSC3, AMPH, GJB2, LGALS3, EREG, CCL14, FGB, TP63, GABBR1, PTGFR, BMPR1B, FBLN1, FGG, HES6, BMP10, PAX9, MMP8, LAMB3, RNF112, CTSH, CALCA, HCRTR1, KLK13, SLC6A3, NPC2, MMP9, VIL1, MMP16, ITIH4, MUC3A, RHAG, MMP13, ITGA2, SYT1, FGF17, MRAP, DSC2, IGF1, MMP3, F10, CP, C8B, MMP11, AMY2A, GYPA, GRIA1, PRRT2, CHGA, IHH, FGF23, LAMC2, CFD, TENM1, C1R, GJB3, KCND3, HLA-DQA2, CCL17, LCN2, FCN2, DPP4, C1QL1, FGF20, PTX3, DAB1, GLI1, NKX2-5, CSF2, MRAP2, LRP4, MYL2, CAMK2N1, SLURP1, INSRR, SOST, ASCL1, ACTA1, ZBTB16, HCN4, PKP2, KCNIP2, FN1, TAC1, PEX5L, HHIP, TSSK2, TRDN, NELL2, SPP1, E2F1, APCS, ELANE, FGF10, S100A1, COL1A1, GAS1, CDKN2A, ADAM12, GH1, SERPINA1, HBG2, AGTR1, VIP, PLA2G2A, APOC2, RUNX1T1, SERPINF2, SV2B, TBX5, C8A, PLA2G10, GRIN2B, CIDEC, SCG3, CCL18, DEFA1B, PAK3, PROC, TREM1, ETV4, HSPB6, FGF7, CCL13, MSX1, KISS1, SPINT1, DEFA3, DNM1, ACTC1, ATP2A1, CST5, DES, CCNA1, FGF19, PRG2, MET, RELN, GATA4, HGFAC, CCL7, ALK, WNT11, HGF, PRSS2, GP2, DSC1, PCSK1, LRG1, FXYD1, ROBO3, ACTN3, GPR37, CNR1, MUC2, SHH, SLN, SFTPA1, SDC4, SERPINA5, HLA-DQB2, UHRF1, EPHB3, SCGB1A1, DCN, SERPINA10, MDK, CIDEA, PROS1, FGA, MMP1, DPP10, EEF1A2, WIF1, ACKR2, SERPINA3, CCL22, TGFA, TFPI, KRT1, CDH4, TTN, TFF3

Column: mmc4.xlsx-THCA-target_genesymbol
Caption: Supplementary data 4
Genes (227): SPINT1, SLC6A3, MMP7, ITGA2, MPO, PMAIP1, EPHB3, DEFA1B, SERPINF2, HGFAC, CST5, RELN, CACNA1S, HBG2, MSX1, DPP10, MMP9, TSKS, LRG1, ATP2A1, C8A, MUSK, MDK, PDGFRA, TOP2A, WNT7A, CAMK2N1, PGLYRP1, ELANE, FN1, ACKR2, ROS1, SFTPB, CRP, SYT1, TNFSF11, DES, HGF, RHAG, F10, LRP4, DEFA3, ASCL1, CIDEC, PLAU, NFASC, PTH1R, AOC1, GYPA, AMY2A, NELL2, ADAMTS4, LCN2, MMP3, SLN, MYL2, CIDEA, ACTN2, SLURP1, E2F1, SFTPA2, SERPINB2, PCSK1N, PPP1R1B, ACTC1, PLA2G2A, SHH, DSC2, MMP1, GABBR1, SERPINA3, KRT27, FOXG1, TREM1, ITGA2B, CCR8, CCR3, CP, PLA2R1, VIPR2, GABBR2, PROC, KLK5, SFN, CCL13, MYBPC1, CXCL5, PROS1, COL13A1, TFF3, TAC1, RUNX1T1, FBLN1, CDC45, REN, MRAP2, KCND3, FGF10, KLK13, CCND1, AGTR1, SERPINA5, GATA4, MMP13, DSC1, S100A1, HHIP, GPR37, MET, PRG2, CALCA, ASF1B, ETV4, PCSK1, MYOC, ADAM12, ITIH4, LRRK2, SERPINA10, VIL1, VIPR1, PTGFR, WNT11, F11, BMPR1B, NEGR1, CHGA, C8B, EPHA7, SV2B, LGALS3, AGR2, MRAP, LAMB3, PTX3, TBX5, SYN2, NPPA, PTCH2, AMPH, RNF112, SCGB1A1, SERPINA1, INSRR, TGFA, TMPRSS6, FCN2, NPC2, SORBS1, ZBTB16, GAD2, ACTA1, UHRF1, TFPI, HBA1, GP2, LAMC2, SRCIN1, ACP5, NKX2-5, HBB, CDT1, CCNA1, IHH, SCG3, PAX9, DSG1, FGB, DAB1, GJB2, GRIK1, DCX, DCN, ACTN3, GHR, CTRB1, KISS1, SLC4A1, TRDN, ZIC2, KISS1R, SDC4, CCL7, APOE, SOST, GRIA1, EEF1A2, PKP2, SDC1, DSC3, CTSS, ECM1, TENM1, CNR1, PHEX, SPP1, GJB3, CYP3A4, SPRR1A, CDKN2A, MUC3A, PRSS2, ALK, FGA, TIAM1, C1S, APCS, ANKRD1, FGG, GRIN2B, DPP4, CFD, HCN4, RASD2, PEX5L, KCNIP2, MYBPC3, CCL22, MEIS1, RYR1, ROBO3, CDH4, CSF2, CDH2, TIMP1, HCRTR1, SLPI

Column: mmc4.xlsx-THYM-source_genesymbol
Caption: Supplementary data 4
Genes (1823): EPB41L2, ARPC2, GDF5, PCSK9, CBX5, HBZ, PRAME, KCNC1, CXCL8, TSPAN1, COL25A1, PGK1, ZIC1, LILRB4, PTPRC, GPHN, S1PR2, HPSE, TCN1, GAS7, CEBPB, SAV1, SEMA3F, DBP, IFNGR1, SMO, IRX3, ATP1B1, CDKN2D, TRIP6, ENPEP, HOOK1, FBP1, ZNF208, ACTN1, EXO1, DCN, MAP1B, ASGR2, SCG3, RGS2, DOK1, TPX2, FBLN5, SERPINB5, EPB41, ASIC2, PTPRZ1, HLA-C, EFNB3, UTS2R, ROBO1, EFNA5, HDAC5, FOXO6, BAG3, GP6, EPB42, TRIM63, GH1, LIPH, RAPGEF4, ABRA, MFAP4, HILPDA, DOCK1, CD300E, SELE, HOXC13, BCAR1, MSL1, STMN2, SH3BP2, SCGB3A1, POU2F2, SNRPG, LILRB1, CCL18, GDF6, ASAP1, EMP2, MAF, KEL, MFAP2, C5AR2, RARB, UBE2T, DLX3, STAT5B, DSP, FAIM2, CCN4, CHEK1, LRP2, CACNA1B, GPLD1, GINS3, THRB, IRF2, TLN1, ASAP2, MYL6B, VNN2, STOM, COL23A1, MORC4, GC, IL25, EEF1A2, SV2B, PITPNM3, PAX9, MAGI2, EPHB3, DOCK2, C3, ITLN1, MAL, MELK, HLA-A, GALNT4, AMOT, TEAD2, LPAR4, COL6A2, CBL, TET1, NR2F2, CDC25A, DDIT3, DLL4, EPHA2, NEB, BTK, ROR1, NEK2, PKIA, CDON, LPAR3, SORT1, COL11A1, DUOX1, DLGAP1, NOXO1, CDK6, TNFRSF6B, SLC4A3, TIMM13, POLR2K, DISC1, CASR, RAD51C, PRKAA2, IL17RE, CEACAM8, FERMT1, AMOTL1, MAP4K3, ULK1, FLI1, NFATC4, NPPA, NR1H4, CCL13, ARHGAP26, SFN, HP, HSPA2, RIPK4, SLURP1, KCNH5, EPHB6, STXBP2, CD244, CD93, WNT2, TREM2, TCF7, PRKCB, TLR5, TLX1, KLF1, BCL2L10, RALB, LGALS3BP, IL1R1, ITGB8, KIR2DL4, MATK, ETV1, UBE2D1, GCM1, CIT, CHRNA1, MEIS2, RAG1, OMG, IGF2R, NFIL3, TLR6, MAK, PER1, TIMP1, PDIK1L, ACVR1C, ABCC8, FST, TNR, NINL, TYROBP, NPR1, FGB, MMP8, CCL8, KCNE1, COMP, NCAPH, PKP1, DMD, LPA, APBA1, CSPG4, RGS12, BCL6B, ETV4, EGLN2, KCNJ3, FGF7, MTA3, DDR1, MYD88, GRM7, CALML5, VANGL2, LTBP2, STX3, NCF2, MCM4, OSM, LAMA1, CGN, RABGEF1, ACSL4, IRF1, FGD4, MEFV, SEMA4A, SPINK5, OXGR1, FCAR, TRIL, NPPC, CD163, MYH2, PRSS2, RAB23, FBXO2, DAPK2, EDA, LRP5, NLRP3, CEBPE, TSC22D1, PHF14, ODF1, ACTA1, RAB31, PLAUR, SPRED2, SCUBE2, ETV5, HAVCR2, TRAIP, PRKG1, HMGA2, TBX2, COL1A1, SYNM, PCGF2, ABCC9, TNFRSF1A, STAT3, CDKL2, MAP1LC3B, ADA, CNKSR3, MAP1A, KCNQ1, LAT2, TAC4, GPC3, LGR5, MIS18A, ZYX, AGRN, USP15, GNA14, FERMT3, JAM2, CPE, DEFA3, NUF2, AHSP, PNOC, GNG12, IL10, FGFR2, POLQ, SOX2, RARRES2, PTK7, ITGB2, FRZB, ITGB3BP, CLEC4M, FAP, FBXO5, CNKSR2, EDN3, SSTR2, STXBP5, CCL4, TNFAIP3, GNG2, PLXNA1, KCNJ8, ABLIM2, CD226, IRAK2, MSTN, PRF1, SFRP4, NHLH1, PIM2, LCP1, TUBA8, PLTP, ITGAL, PRL, FOXH1, GRIN3B, LAYN, YBX3, KCND2, SPRED1, PMP22, DLK1, MAPK14, PEX5L, DUSP14, SLC6A2, BCHE, TXK, SLC4A1, TLR8, HLA-E, GZMA, FHOD1, FCGR2A, HEY2, SPTBN4, MYO1C, RNF10, MYH7, ITGA5, CXCR4, F2RL2, SCARF1, CCL5, HOXD9, NTRK3, CD3D, TUB, RTKN, MPP1, S100A11, DYNC2H1, BIRC5, CPB2, CEACAM6, SLC7A5, CXCR1, SOCS6, GNB2, ACE2, KLRC1, SHB, FUNDC1, MAP6, GZMB, CYBB, MBNL2, CD302, CLEC14A, CRIPTO, CMTM8, GYPA, ESM1, RUNX3, S100A6, COL7A1, WNT4, TWIST1, GNB3, KCNQ3, PTPRJ, JAK2, ABI3, FRK, PTPRR, PPFIBP1, SLC5A1, CTSE, LEP, ITGAV, TRPC4, HBE1, NRG1, ADAMTSL1, S100A13, MYOC, FLRT3, NCF1, NCS1, CREB3L1, ARRB1, MAFG, FCN2, NALCN, CLEC6A, CCL21, CNTN6, TLR4, FZD4, NPHS1, RPE65, DIRAS3, MATN3, IL17RA, GPC4, CD36, FGF23, CDK1, HOXA5, PTK2, FSTL1, APOH, EMILIN2, SPRY1, TP73, POLD2, CSNK1A1L, ADCY6, NCR1, DNAAF10, LRRC4C, PGLYRP1, HCK, SCNN1B, ISM1, CCR1, COL2A1, TAL1, MMP7, NRTN, BPI, MPL, ANXA11, KIF1B, SELPLG, EPHA5, PTPRF, NPR2, KIF3A, OLFM3, PCDHGB1, PPIC, PLA2G4D, HAVCR1, VWF, HSPA1A, FBXL2, DUOX2, BUB1, NR1I3, TPM3, JAKMIP1, AXIN2, COL6A1, PODXL, MSLN, FKBP8, TICAM1, DLGAP2, ATP2A1, SFRP2, RIMS2, WAS, ASB9, HIC1, SFRP1, CYTIP, ADRA2C, ABHD5, LRRK2, RSPO3, MME, NLRP1, PTPRD, FSCN1, CD55, RPL7, DNMT3L, PLIN3, ROR2, ABI3BP, CLDN16, TNFSF18, HEY1, CDKN3, TSPAN12, FOXG1, BMP2, ASIC1, VWA1, MAPK3, SNRPE, LTK, PIK3R3, CD3G, SLC1A2, ADD2, KCNJ4, FCGRT, FZD6, ARTN, EMID1, SOD3, CTHRC1, CABLES1, RHOG, HTR6, SRCIN1, MAPK4, LAD1, PINK1, SHROOM3, GCG, ACAN, VDR, KCNIP3, MMP3, PAPPA2, KHDRBS2, CYTH1, CDH1, BOC, SLN, FGF10, VCAM1, BAIAP2, NDC80, GJA5, RAD51, ALB, PTPN18, PIK3AP1, ORM1, EPHA3, PARD3, CXADR, DUSP2, GXYLT2, PMCH, CADPS2, KLF2, ESRRG, COL17A1, PRKCI, CXCR2, RNF112, CHRNA9, FOXI1, TXNIP, SETMAR, LTF, MSN, IL10RA, FGF17, THBS2, PCSK6, DUSP1, RGS4, PTPRM, MAP7, GPSM3, RPL24, NHERF2, TIPIN, EDNRA, MAPK8IP2, DSC3, SIRPA, ELANE, FGF12, NOS2, ELMO1, SPTBN2, RGMA, LY86, CTNND2, IRX4, EGFR, TSC22D4, NARF, CDT1, ST8SIA4, SPAG16, PROC, PALLD, CKAP4, PGF, MTTP, SH3GL3, S100P, PRTN3, CCL15, WWP2, MAP2, KIF7, MOCS2, FOS, COTL1, GLRB, EPHA7, COL6A3, CCR2, KCNA2, CTRB1, LASP1, TCF12, PDK1, MAP4K4, TRIM21, EPHA1, CAMK2G, ATAD2, RAD51AP2, KAT6A, CAMK2A, SERPINA4, NET1, HR, JUP, DEDD2, KLRD1, EMP3, ADGRL3, TUBA4A, MYB, NCAN, F5, IRS1, SNAI2, IL2RB, CCNB2, FLNB, CACNA1C, CCN1, GALR1, TOP2A, MCM10, CCL3, ADAMTS5, GNG4, HAS2, CAMK2B, FLNA, RBP1, POU2F3, GYG2, CCL2, WNT1, DMC1, SALL4, CCNB1, SNCG, PAPPA, CDC45, STX1A, ZFP36, EXPH5, TG, EREG, CYS1, MEIG1, SPC24, PCNA, ADCY2, SH2D3C, SNTG2, THBS1, CLDN1, PLG, ACTN2, GJB2, CLDN4, PLK4, WNT5B, UNC13B, LIN7A, SCIN, PTH1R, SOX9, FCGR1A, KLRB1, PTGER1, REL, MMP16, SLC6A1, SIVA1, ZNF521, GULP1, TNC, GAST, FZD7, SEMA6A, RXRA, VIM, AGAP2, PHC2, PIK3R5, CHRM4, TEAD3, MMRN2, TCAP, WASL, VEGFC, TGM3, FLOT1, FANK1, FLOT2, ARHGAP39, PAK1, HBB, DKK2, MAPK10, HAP1, S100A4, RPH3A, GRB7, SGCA, FN1, AHSG, RAPGEF5, ITGAM, MMP10, HOXA7, SOX1, HSPG2, C1S, NDUFS4, AGFG1, NKX2-1, RHOB, RPL36, MYO3A, HOXD3, EHD1, CHRNB4, BDNF, PLEKHG5, NOXA1, KNG1, CD34, IRF5, LEPR, IGFBP4, KLRK1, FGF11, PARVA, FCER1G, TEF, FZD1, EFNA1, SHBG, IRAK3, TACC2, LY96, GP5, JAK3, CFP, CHRNA3, KRT14, NANOS1, FGF18, ARL1, LAMB1, SH3RF1, ADAM19, APP, EPHA4, BID, HECW1, PPBP, CSF3R, RANBP10, WNK3, AKAP12, MAP3K3, HIF1A, S1PR1, PLAT, SLC6A3, F13B, RPL31, TGFA, CCR3, SDC1, NGFR, FCN1, SHANK2, CETN3, TLR9, GNAI1, SEMA3D, HGF, ATRNL1, INSRR, TNFRSF1B, UBN1, BMPR1B, TLR1, ERBB4, PLIN5, HTR1F, MS4A3, HTRA1, ANK1, CLEC4A, RGS3, EDARADD, FOXO4, HTR2A, ASPN, CDCA8, GYG1, RFC4, CXCL12, DYNC2LI1, ADORA1, COL5A2, NCAM1, SLC7A2, ADCY1, GPR37, HOXA10, POSTN, FCGR3A, SEMA4D, HLA-F, FMOD, CLEC1B, GATA1, CTNND1, CAB39, FGF14, KIF4A, SPAG6, PRKD1, IGFL2, NOTCH3, SERPINI1, CFB, MYCN, CASP8, ALOX5AP, INSM1, FAT1, RASSF5, PCSK1, MMP11, CPAMD8, PALS1, IRS2, MYL2, PIK3R2, ARRB2, ARPC1B, OIP5, HELLS, RAB32, ADCY5, CPLX1, SCN4B, FCGR2B, NOX1, S100A8, CCL19, MSH2, NTNG1, TWIST2, OPRK1, LRG1, MDK, TRAF1, TNFSF10, DSG2, PTPN21, CKB, PELI1, NRG2, TNFRSF13C, WWTR1, KIF20A, JUNB, PYDC1, SLIT3, IL18R1, CNTN4, GRIP1, EMILIN1, RUNX1T1, APAF1, MAPK13, LCP2, MAP3K8, IL2RG, GJB6, COL4A2, KCNJ5, PIR, ZDHHC3, PAX3, RGS19, EFNB2, KLK2, MAP9, PF4, UCHL1, CAP1, CLEC5A, EVPL, TAT, HJURP, CDC25C, FRAS1, FBLN1, VHLL, MST1R, CHRM3, APOD, MSRB1, IL16, MOCOS, HSPB8, MBP, ICAM3, TNF, USP2, MARK1, SCUBE3, LFNG, NTF3, MNS1, GRIN2A, DSG3, CNTNAP2, CCNA1, SUV39H2, NKX2-5, HIP1, GDF9, CCIN, PAXIP1, PGC, KLRC3, TP63, FBXL5, DLL1, WWC1, SELL, DNAJB1, CASP14, STK4, VCAN, PON1, RAPSN, COL9A1, UBD, LUM, ALK, MAPK15, SEMA3A, IL1RAP, TGFB2, ADAM12, HLF, NUPR1, MLF1, ENAH, CD48, CCR9, TTBK1, RNASE2, FGF5, MKNK1, RGS14, TNFSF14, MAGEH1, WNT3, UPK1B, MKNK2, SGCB, IRS4, SNCA, MC4R, VMP1, SIX2, FOSL2, LGI1, AKAP13, TIMM8A, MAST3, WNT5A, VAV1, ITGA3, KHDRBS3, PARD6B, PCSK1N, RNF24, GABBR1, LYPD3, SEMA3G, WIPF1, NTS, AGXT, DAO, CACNB2, HRAS, REN, CAMP, CDH4, HOMER1, KCNAB1, ADAMTS12, GNAI2, RBP4, MCM2, CD300LF, SORL1, GRB10, TLR3, TRPV5, SCT, MAP2K6, PREX2, TFEB, SIGLEC9, SLC9A3, SERPINE2, GABRG2, PKP2, DUSP9, CDC42BPB, ASCL1, MYOZ1, TFAP2A, GJB3, FRY, UBTD2, MSC, GIPC1, PYCARD, SNRPD2, SIGLEC5, PLCB2, APOE, LPAR2, FES, PTK2B, MEIS1, ADGRB1, CRIP2, LILRB3, PEX5, USP26, MAP4K2, ADRB2, PAX6, NOVA1, CARD9, AREG, CGA, PTGER3, ITGB7, TNFRSF10D, KRT5, FASLG, PIM1, RAD54B, KCNH1, ITIH4, BCAR3, ZBTB16, NDN, AK6, OSTN, IL1R2, ZEB2, WFIKKN2, NDRG2, CHST4, CASP4, KSR2, CLEC7A, MAP3K11, RPS3A, BLK, CD248, TREM1, MECOM, SLC22A17, NPM1, ABCC3, STK38, COL4A6, IL13RA2, TFDP2, NTF4, KCNJ2, MBTPS2, APLNR, APBB1IP, RASIP1, KIT, SEMA6D, FTH1, SH3PXD2A, RAC2, NR5A2, TJP2, MTCL1, RNASEL, MGRN1, RPS6KA1, BTC, VASP, SPTA1, IGFBP3, GATA4, TPK1, WFDC2, TREML1, PDGFA, FZD8, INPP5D, ZFHX3, ABCD3, TBKBP1, RIPK3, ITGB4, CSF2RB, GRK1, GLI2, IFNGR2, IGFALS, SH3GLB1, RPS7, CDH2, SLA, PRRG2, LAMA5, PDLIM2, IL1B, TMOD1, GABARAPL1, EZH2, IL12RB1, KLK6, LMO1, LRP6, CCL17, PTPN22, ZNF239, P2RX1, IGFL1, COL26A1, IGFBP7, KIF23, HRG, IL1RN, CPEB4, NTHL1, SHC4, UPK3B, AXL, PDPN, PPY, CD37, CAT, CEACAM1, KCNE4, CPD, PRSS1, CLEC4D, RIT1, MAD2L1, CCND1, NR2E1, RYBP, MID1, IL12RB2, MYO10, STAB1, FURIN, GAB2, SOSTDC1, GRK6, ECSCR, FHL3, RAB7A, RHOD, HEMGN, ITGA2, STXBP6, OSBP2, GJB1, PLK2, HMMR, ANK3, CACNA1E, DLG2, MLC1, ABI2, TTR, H2BC21, CAV2, SCUBE1, GPC1, F3, SH2D1A, XDH, PLK3, HCN1, TSHR, LOXL3, LPAR1, USH1C, MAST4, H1-4, PREX1, MCL1, ZC3HAV1, C4A, NRP2, TPD52L1, SORBS2, EFNB1, P2RX7, RAB27A, KCNAB2, UBC, EDN2, ITGB3, FOXA1, SMC2, FGR, APOA2, BCL11A, ANAPC10, DAB2IP, JAG1, FKBP6, RARA, HNF4G, TLR2, ANGPTL3, CHI3L1, KRT18, HBEGF, DAPP1, TRIB1, HDAC11, PAK6, MMP15, SH2B2, ELF4, TOM1, DIAPH3, DNM2, ZNF300, LINGO1, CD22, FBLN2, CYBA, A2M, PKMYT1, NPR3, HPN, MYOT, BMP10, MAPK8IP3, FGFR3, CA6, SYNC, WNT7B, PTEN, RPF2, GINS1, KCTD1, E2F7, TLR10, TJP1, CCL25, CKS2, ADM, TEAD1, LAMC1, SLA2, GAP43, CDC34, MAP3K5, S100A1, SIX1, RPS17, BACH1, CDC20, AGPAT5, SCN2A, CCNA2, HTR2B, MCHR1, EDIL3, SLC25A4, TEAD4, BMP4, ST8SIA2, RAG2, PTPRU, PLA2G4A, RPS24, PICALM, KRT1, ID3, S100A9, PILRA, F2, GABARAP, MARK2, CDK5RAP2, CEBPD, ANKS1B, PAWR, KCNQ2, CCL16, TNFRSF13B, FTL, CTSD, DRD1, PRKG2, FBN1, KIF15, MET, CORO7, PI3, KCNA4, PAG1, MXI1, MYO6, PLCG2, KREMEN2, ARHGEF4, GJA1, IRF7, LANCL1, MAST1, MYRIP, IL4R, TACR1, LEF1, HMOX1, C1R, NGF, PLXNA2, CTSS, FANCL, AOC1, ACVR2B, MALL, PLCE1, PDE3B, MEP1B, PTPRG, SPTB, GABRR2, PRG2, RNF144B, CKM, SPINK1, AMPH, NRP1, ATG9A, CHRNA5, RCN3, CNTFR, NHERF4, HNF1A, RGS20, LMO3, ANKS4B, P2RX2, CARD6, SMAD6, RILP, GATA5, AVP, GADD45B, LCN2, RAD51AP1, CAPN3, ZFPM2, CCN2, ACTC1, SLC8A1, GCA, VSIG4, ERBB3, PTPN3, TCF4, SIGLEC10, CD2AP, MPO, SGTB, TFAP2C, FGL1, EPHA6, SAMD5, EYA1, PON2, NCF4, KLF5, BHLHE40, AMBP, RPS21, CTTN, DES, TNNI3, GHR, CD24, FHL2, ZHX1, IRF6, GSC, RILPL2, MAP2K3, NUAK1, LIPG, LILRB2, TRH, PTPRN, MS4A1, BMX, CCL22, EDAR, CD44, WNK2, RDM1, DEPTOR, COL4A1, AURKB, PPP1R15A, DMTN, RPL35, KIF2C, S100Z, SAA1, RRM1, BCL3, CXCL13, ALOX5, HTR2C, LTBP1, MICAL1, FZD10, BMP7, KITLG, SDC4, ANGPT2, MKI67, GBA1, FGF21, STAP2, CXCL10, COLQ, PRKAR2B, GIT2, LYN, IL6R, ITGA6, CDC42BPA, WNT9A, COL14A1, GLI1, MAGI1, CTTNBP2, PROX1, UNC93B1, CPEB1, DTL, TGFB1, SNRPF, NGB, LIF, BMPR1A, COL3A1, APLN, PPM1F, CD33, ITGA7, REG1A, LBP, PKP4, ZC3H12A, CDH5, LOXL4, RASSF3, TBX21, SSB, F13A1, C4BPA, COL4A5, MYH10, PRKCD, CXCL5, SNRPD1, SYT1, CXCL14, DRD2, BCKDK, BUB1B, FERMT2, PTX3, FPR1, CHRDL1, IRX1, XK, C4B, SMAD5, SMAD1, PIP4K2A, ANXA1, DAG1, OGDHL, C1RL, PPL, RTN4R, AGO2, SCNN1G, IL12B, FGG, AJUBA, NPFFR2, HOXA4, IL18RAP, SPI1, SELP, EFNA3, MAPT, HES1, CD40, CKS1B, VEGFA, CRYAB, WWOX, NR2F6, EPCAM, SRGN, RGMB, ETAA1, SIAH2, KDR, IGFBP5, TM4SF1, BMI1, ID1, FNBP1L, CTF1, MMP2, HBG2, HCN4, SERPINF1, IQGAP1, KLF6, IDO1, SERPINA1, FGF8, CENPH, OXTR, HBA1, PTPRS, CDX1, MPDZ, DDN, SPC25, CRLF1, PHLDB2, TNNI3K, SDC3, PARP4, ERN1, PARD3B, YAP1, RGL2, TRIM72, BCL6, KLRC4, PTPN13, CD8B, NDUFS6, KLF15, PTPN6, OPRL1, NOD2, PCSK2, RLF, PRMT6, ANPEP, GYPC, DNMT3B, TTK, LIMK2, FLT3, PPARGC1A, C1QL1, PIK3CD, PCDHA1, FBLIM1, EGF, GDNF, ACTN3, SDCBP, HLA-B, APOB, GLI3, PTAFR, PTGS2, F7, ORC6, CD14, FSHB, CLDN7, SNAI1, PBX1, WNT7A, SMC4, C5AR1, MVP, BST1, EPGN, TNNC1, PTPRT, ADAMTS13, RAF1, AR, H2AX, VIPR1, NFYB, PTN, BTN1A1, MYBPC3, TNFSF11, WT1, LSM5, CAV3, MSX1, CAP2, CASP5, GADD45A, MEOX2, PTPRK, MARVELD2, TRPA1, NEO1, CDH3, GABRR1, HLA-DQB2, ASGR1, ALOX12, FGF20, TIMD4, FUT2, SCN5A, COL5A1, UHRF1, TTN, JAG2, DEFA1B, CASP1, ZBP1, PEBP1, RRP15, HSPA1B, F11, PDLIM7, MMP12, SLIT2, USP3, PIK3CG, PSTPIP1, EPOR, PLA2G2A, TNFAIP6, NR5A1, IGFBP2, MAFF, CLDN3, CLEC4C, ITGA2B, IER3, ELF3, CD19, NR0B2, SULT1B1, PLK1, SRPK1, ZC3H12D, SERPINC1, PNPLA2, EME1, CNTN1, SIGLEC7, SOCS3, SALL2, IL5RA, JAM3, FGF2, CFH, STK10, LMNA, AHI1, GNA11, RASSF1, CRP, TRPC1, CALCR, EMCN, PKP3, OSTF1, UBE2C, ST3GAL4, LRP1B, PTPRB, TNS4, GGN, NTN1, MYBL1, PRKCG, CENPA, SHC2, GAS6, BDKRB2, EYA2, TLE2, BGN, PBK, PPP1R1B, MMP9, IFNG, MICB, BNIP3L, STMN1, CASP10, FGF16, RHBDF1, CD209, DYSF, BACE2, CDKN2A, SRY, SERPINB1, BCAM, KLHL2, NUMB, ALDH1L1, EFEMP1, NFE2, KRT8, NLRC4, CORO1A, MMP14, ARHGDIB, MUC7, ROBO2, SPRY4, F2RL1, RASD1, TALDO1, FBXO40, HNF4A, TRIM25, RNF43, COL1A2, LYZ, INPPL1, HCLS1, PXN, STRADB, PTGFR, CAV1, MPZ, DUSP10, FREM1, SLC2A1, LNX1, ELAVL4, PACSIN3, PI4K2B, CTSG, BCL2L14, CENPU, TIMP3, SOX5
